Source: Rummagene, which extracts columns of genes from supplementary tables. Genes are given as human symbols even where the study used another organism, and not in the table's order.

Genes (19): RPS29 RPS25 RPS16 RPS21 RPS28 HTR1E RPS18 RPS13 RPS23 RPS24 PSMD1 RPS17 RPS5 FAU RPS19 RPS27 RPS15 RPS20 RPS26
Column: 12978_2017_285_MOESM1_ESM.docx-3-Unnamed_0

Paper: PMC5330035
